Gene lists read by software from the paper's tables and supplementary files (Rummagene). Names were converted to human gene symbols, whatever the organism studied; row order is not kept.

Genes (5): CD274, CTLA4, IFNAR1, TLR3, TLR7
Column: cells-10-03135.nxml--Target_1
Caption: discussed below. A list of inhibitors and their targets are provided in the table (**Table 1**)  HH pathway inhibitors in preclinical or clinical phases and the immune checkpoint inhibitors for potential combination studiesPD-L1PD-1CTLA-4IL-1/IL-2RIFNAR1/2IFNAR1TLR7TLR3KIT, CSF1R, and FLT3

Paper: PMC8619966
